Paper: PMC10568675 (part 1 of 2)
Gene lists read by software from the paper's tables and supplementary files (Rummagene). Names were converted to human gene symbols, whatever the organism studied; row order is not kept.

Column: JCMM-27-3157-s003.docx-0-gene_ID
Caption: between sepsis and non‐sepsis patients, however, are shared among three or more tissues (Table **S2**)  Table S2  Click here for additional data file
Genes (36): SECTM1, SNAPC2, PRDX4, ZNF282, PDPN, GLIS2, TOLLIP, DCTPP1, TMEM11, GPAA1, CDK5, NECTIN2, SLC43A1, WDR81, CLGN, MTLN, FPGS, VWA1, BAD, GADD45G, DNAJB9, F2R, NEK6, PRPS1, KLHL22, CFB, PATZ1, MT1F, NR2C2AP, ARMCX2, EMC9, AUH, TIMM23, C1orf54, PRMT5, NACC1

Column: JCMM-27-3157-s003.docx-1-FCGR3A
Caption: between sepsis and non‐sepsis patients, however, are shared among three or more tissues (Table **S2**)  Table S2  Click here for additional data file
Genes (39): OSBPL5, DEFA1, TEX14, TTYH3, TPRA1, ANKRD65, IMPDH1, CCDC71L, DEFA1B, ZNF671, ABTB1, UBL4A, KCTD17, PRG4, STMN3, RAI2, UBALD1, MYORG, MT1M, SNX8, TMEM91, HPR, AGPAT2, TBKBP1, DLAT, APEH, FOXP4, ENDOG, RHBDF1, METRN, PDCD5, BORA, C7orf25, RABIF, PNPLA2, PLOD1, SH3BP5L, CEBPB, ENOPH1

Column: JCMM-27-3157-s003.docx-2-SPP1
Caption: between sepsis and non‐sepsis patients, however, are shared among three or more tissues (Table **S2**)  Table S2  Click here for additional data file
Genes (32): MRPL53, CDK16, GNAZ, SHARPIN, HS6ST3, ASPN, DNAJC4, ADO, VCF1, CEP170B, CCDC181, ALG3, HS1BP3, SUMO4, SLC61A1, ZNF34, PTPMT1, PLPP1, CNPPD1, AXIN1, B9D2, ZBTB33, SLC12A7, ID3, MYDGF, DEFA3, HINT2, FZD5, PIP4P2, CHCHD4, MRPL22, ATAD3A

Column: JCMM-27-3157-s003.docx-3-FAM177B
Caption: between sepsis and non‐sepsis patients, however, are shared among three or more tissues (Table **S2**)  Table S2  Click here for additional data file
Genes (42): NHSL3, NR4A3, CD14, REPIN1, STK32B, DDIT4, SLC35A4, PCDHGA2, TXNDC9, IL1B, RPA1, ZNF384, TSTD1, ZNF253, DUSP23, CHPF, TBPL1, FAM199X, CKS1B, ZNF768, PTPRU, PHF5A, FBRS, NFIL3, MRPL49, RNF139, ABT1, LRATD2, S100A8, GYS1, PPP6R1, MAOB, TRIAP1, NKX6-2, TST, ATP6V1C2, PCDHGA12, NCDN, PCDHGA7, PCDHGA4, POLR2K, MKRN2

Column: JCMM-27-3157-s003.docx-4-PCDHGB1
Caption: between sepsis and non‐sepsis patients, however, are shared among three or more tissues (Table **S2**)  Table S2  Click here for additional data file
Genes (36): KBTBD11, SEC22A, ULK1, SLC38A10, SSR4, PCDHGB3, HLA-DRB1, ZFAND1, FBXO33, FN3KRP, RCC1L, OSGIN2, MASP1, WFDC2, MFSD12, IMP4, KLHDC3, PYGO2, FOXO4, NUDT16, HS2ST1, SLC2A12, PDZD11, PCDHGC3, KLHL15, PCDHGB5, RNASE4, PCDHGC5, PSMB8, FAM20C, IDH3B, COMT, FRZB, IKZF4, SMIM3, LAMTOR1

Column: JCMM-27-3157-s003.docx-5-AL354733_3
Caption: between sepsis and non‐sepsis patients, however, are shared among three or more tissues (Table **S2**)  Table S2  Click here for additional data file
Genes (41): ABHD14B, TRAPPC1, GSTT2, GPR183, BCL2A1, SYVN1, SERPINE1, NPC2, RNF5, PCDHGA1, RBIS, SRF, PPP1R1A, HIRIP3, EARS2, GSK3A, NNMT, FAM89B, GRIN3B, ALKBH7, NEDD1, ACKR1, SDF2L1, PCDHGA11, GSTT2B, BBS9, ZNF124, MANBAL, ZBTB16, ARMCX5, ZNF132, TMEM54, SLC9A9, TP53INP1, COPE, RANBP17, TRAFD1, MTG1, AIP, TYROBP, XBP1

Column: JCMM-27-3157-s003.docx-6-AC114947_2
Caption: between sepsis and non‐sepsis patients, however, are shared among three or more tissues (Table **S2**)  Table S2  Click here for additional data file
Genes (30): SOD2, ERO1B, LRRC8A, FPR1, SERPINA3, SRP9, RAB5A, KCNAB3, FH, UQCRC1, TM6SF1, GSTM4, CAT, EBPL, MT1X, INPP5A, TMEM120A, ZNF169, C1orf216, HPCA, CCDC85B, OLFML3, GPN1, LATS2, MARCHF8, ABHD13, GRINA, LSM1, PLPPR2, GOLGA7

Column: JCMM-27-3157-s003.docx-7-SYS1
Caption: between sepsis and non‐sepsis patients, however, are shared among three or more tissues (Table **S2**)  Table S2  Click here for additional data file
Genes (40): NDUFB4, DEPP1, USP5, SLC9A3, C1orf52, NDUFA1, SIGMAR1, NAMPT, CEBPD, XPOT, PIGK, GLO1, MIF4GD, GPR180, SQOR, NCBP2AS2, MZT2A, MT1E, SNAPIN, LYSMD3, SELENBP1, SCARA3, APOC1, ALG5, RPS6KA2, UBXN6, LDHA, MT1G, RDH14, TFE3, LIN7C, SMDT1, MRPL24, RPA3, MRPS2, DEMA1, ZDHHC4, IFITM1, NR1D2, SEC24A

Column: JCMM-27-3157-s003.docx-8-CTSA
Caption: between sepsis and non‐sepsis patients, however, are shared among three or more tissues (Table **S2**)  Table S2  Click here for additional data file
Genes (37): NDUFA8, TMEM259, S100A11, KXD1, ANGPTL4, CREBL2, MYCBP, PXN, HILPDA, RAP2A, CCT4, NCAM2, ACAT2, MAT2B, ALKBH4, MED23, FLOT1, PLEKHO2, QARS1, CIBAR1, MED8, DPP7, H2AC18, ZBTB14, DAG1, CDC26, GNA13, RABAC1, NDUFA12, STK25, HIGD1A, ADM, COIL, BSCL2, DEGS1, PSMB1, SRPX

Column: JCMM-27-3157-s003.docx-9-UGCG
Caption: between sepsis and non‐sepsis patients, however, are shared among three or more tissues (Table **S2**)  Table S2  Click here for additional data file
Genes (31): MRPL18, KLF10, NBL1, UXT, TAS2R13, PLSCR1, SH2D7, NDUFB11, PIKFYVE, RBM18, ATP6V1G1, TSC22D3, AK6, NUDCD1, PLPBP, HSPA5, NAP1L2, MXD3, RAB8B, SCMH1, SIRT1, DTX3, ATG4C, BRSK2, CIMIP2A, REEP5, PCDH18, RFNG, HSP90B1, MAPRE1, IFI27L2

Column: JCMM-27-3157-s003.docx-10-AC125807_2
Caption: between sepsis and non‐sepsis patients, however, are shared among three or more tissues (Table **S2**)  Table S2  Click here for additional data file
Genes (44): PDGFC, PPP1R7, FAT3, HCFC1, GADD45GIP1, SPRY2, UTY, JMJD8, TESK1, FKBP4, PRDM1, ADAMTS8, TNFAIP3, ECI1, C1QA, C2orf15, FBH1, PPP6C, ACTR1B, TXNDC15, BMERB1, BCL2, DPY30, POLR2J, TUBA1B, SCYL1, PPP1R3B, RTL6, PLIN3, DAD1, RPA4, TUSC2, CARD10, S100A16, SOX12, EMD, MTRR, NDUFAB1, ATAD1, EPHX1, KCNJ15, RNF39, ADSS2, BCL6

Column: JCMM-27-3157-s003.docx-11-C11orf96
Caption: between sepsis and non‐sepsis patients, however, are shared among three or more tissues (Table **S2**)  Table S2  Click here for additional data file
Genes (41): VAMP2, PSMF1, POLE3, PDP1, BTG3, RTCB, STUB1, WDR48, GBP1, MSR1, CHID1, GFUS, ATP9A, ABI1, VKORC1, MAP2K7, MPP1, RIC8A, DNPEP, PSMB4, P4HA1, UBLCP1, TOMM6, RRAGA, IRAK3, MUC1, ACLY, MRPL15, MRPL51, SMCR8, CTNNA3, BTF3L4, MT2A, USP27X, HSDL1, FAM168B, BACE1, ATP5MF, NDUFB10, GYPC, EIF2S3

Column: JCMM-27-3157-s003.docx-12-FTL
Caption: between sepsis and non‐sepsis patients, however, are shared among three or more tissues (Table **S2**)  Table S2  Click here for additional data file
Genes (40): AZIN1, POMZP3, CIB1, PSMD11, ERP29, MED20, PDLIM1, RMP64, DCTN4, CLIC1, PBDC1, HIPK1, CSF1R, LCP2, CCR1, PSMG2, LMLN, PACRG, PRKAR2B, IKBIP, GTF3C6, BAG4, PDLIM7, AP4M1, APBB1, GALNT1, RNMT, CTSB, UBE2E1, GDE1, SPAG7, ARHGEF25, NDN, CHCHD1, PACSIN2, RPS19BP1, VHL, JTB, ARMCX1, TIMM17B

Column: JCMM-27-3157-s003.docx-13-HSP90AB2P
Caption: between sepsis and non‐sepsis patients, however, are shared among three or more tissues (Table **S2**)  Table S2  Click here for additional data file
Genes (40): ALYREF, H2AC19, EME1, NIPSNAP2, FKBP5, ATG9A, GPX3, SF3B5, MAT2A, GPD1L, VEGFB, PLEKHJ1, MTF1, PALM, DDIT3, IL33R, HLA-C, TRMT10A, TMEM230, MDH2, TMEM176A, WDR55, ZNF135, APOL2, EIF6, MAPKAPK2, C22orf15, MRPL43, LAMTOR5, MIER1, REEP1, GFPT1, CMPK1, KLHL23, GAN, UBE2L6, PSMD1, CANX, DYRK2, CHCHD2

Column: JCMM-27-3157-s003.docx-14-EMP3
Caption: between sepsis and non‐sepsis patients, however, are shared among three or more tissues (Table **S2**)  Table S2  Click here for additional data file
Genes (35): STARD7, GSTP1, RIPOR3, EGLN3, DUSP22, NDUFA13, STAT1, PEG10, SIRT3, TIMM13, RAMP1, CTSL, TEX9, GBP2, GOLPH3, ELOVL5, RRBP1, GARS1, ETS2, KCND3, LITAF, HIVEP2, RAB4A, CENPX, ZBTB18, MIF, CAP2, SAP30L, TRAP1, YIF1A, NOS1AP, ATP5MC1, CZIB, ARL2BP, FAM107A

Column: JCMM-27-3157-s003.docx-15-RILPL1
Caption: between sepsis and non‐sepsis patients, however, are shared among three or more tissues (Table **S2**)  Table S2  Click here for additional data file
Genes (41): SOAT1, CCDC47, ATAD2, PKD1, VCF2, TMEM254, DHRS4, ZYX, ACVR1, VPS28, PABPC4, AURKAIP1, USP31, LIMS2, SEM1, YTHDF2, TGFB1I1, SF3B6, EIF1AY, GCC1, CA8, COX8A, GLUL, AKTIP, PNRC1, C1D, TMEM18, CASP4, ZDHHC20, COPS2, MEX3D, POMP, BNIP3L, FKBP14, MCTP2, SLC39A1, PPP1R11, CD163, SEL1L, RNH1, POLR3E

Column: JCMM-27-3157-s003.docx-16-RPL35P5
Caption: between sepsis and non‐sepsis patients, however, are shared among three or more tissues (Table **S2**)  Table S2  Click here for additional data file
Genes (38): SOD3, NAA50, NRBP1, SRP14, TSG101, P2RY14, LMAN1, TMEM147, EIF1AX, MCFD2, INTS10, CRELD1, PDLIM4, PLEKHM2, DDX3X, ARRDC3, AKR7A2, DDX3Y, BATF3, COL4A5, SAE1, YKT6, SLC25A5, PLTP, GALE, BASP1, MBTPS1, RPS13, PSMD12, BRD3OS, TIMM9, RNF167, TGFBI, VPS51, PITHD1, RAN, RNF145, CKAP4

Column: JCMM-27-3157-s003.docx-17-DDAH2
Caption: between sepsis and non‐sepsis patients, however, are shared among three or more tissues (Table **S2**)  Table S2  Click here for additional data file
Genes (36): PHKA1, CCT7, JOSD1, UBE2D3, HEBP2, RPL19, RPS29, EMC3, SRSF1, FBXO7, NUCB1, PSMB5, PLP2, NUP62, PKM, ZACN, RPL7L1, RPL29, UGP2, ANKRD39, TXN, AP2S1, RAB1B, SNRPF, MAP4K3, TCEAL4, ATIC, SLA2, SH3GLB1, KSR2, SNX18, EEIG1, CD302, KMT2B, COG5, FOSL2

Column: JCMM-27-3157-s003.docx-18-TSPAN14
Caption: between sepsis and non‐sepsis patients, however, are shared among three or more tissues (Table **S2**)  Table S2  Click here for additional data file
Genes (38): IRF2BP2, ENAH, HHIP, SMIM12, ADAT1, CPS1, TNC, ASNSD1, COPA, SQSTM1, RASSF6, AHNAK2, ATP5MJ, SYF2, GLUD1, ANAPC16, COL1A1, SHFL, UQCRFS1, ANAPC13, PDIA6, RAB1A, CORO1C, HMGN3, DCAF1, FGL2, SELENOW, EPCAM, KLHL24, NFE2L1, ZNFX1, ZNF600, NAPG, CCDC200, KCNH6, NBN, ANTXR2, POLR1C

Column: JCMM-27-3157-s003.docx-19-TPM2
Caption: between sepsis and non‐sepsis patients, however, are shared among three or more tissues (Table **S2**)  Table S2  Click here for additional data file
Genes (31): BUB1B, CSAD, PEA15, DZIP3, NTM, MKI67, CPAP, CTRC, IRS1, ZNF350, NUDT6, MT-ATP6, CACNA1C, FOS, IL31RA, COX7A1, SNRPC, GJC1, LRIG1, CAVIN2, ACSS3, KITLG, SYNM, FBXL2, ARHGAP15, MT-ND4L, LILRB1, LIMK2, ITPR3, HSPA1B, TYRO3

Column: JCMM-27-3157-s003.docx-20-C20orf27
Caption: between sepsis and non‐sepsis patients, however, are shared among three or more tissues (Table **S2**)  Table S2  Click here for additional data file
Genes (28): RESF1, ZNF23, SEMA4A, TIGD5, CAMK2G, CEP126, CFAP251, KCNN3, KLRD1, SLC8A1, WTIP, CYB5R3, TMEM154, FAM241A, ATP1A2, FBXL17, PRUNE2, SULT1E1, CIP2A, TRIM58, SERTAD1, GCNT4, CES1, MYRFL, UEVLD, MARVELD3, PHLPP2, QTMAN

Column: JCMM-27-3157-s003.docx-21-AL136164_3
Caption: between sepsis and non‐sepsis patients, however, are shared among three or more tissues (Table **S2**)  Table S2  Click here for additional data file
Genes (32): ZFP82, MIB1, ZNF583, PCDH7, ZNF605, UPK3BL1, TRPM3, KCNAB2, MUC20, IRX2, KYNU, GPATCH1, PRDM6, PDK3, STMND1, XKR4, MT-CO1, OR10H1, C2orf92, TMEM67, SAMD9L, FAM131A, CRYAB, SLX4IP, LILRA2, OR4K2, STAR, GRIA4, IDO1, ZNF727, MAP3K13, SH3BGRL2

Column: JCMM-27-3157-s003.docx-22-DNAH7
Caption: between sepsis and non‐sepsis patients, however, are shared among three or more tissues (Table **S2**)  Table S2  Click here for additional data file
Genes (31): GABPA, BCL2L12, DCN, CRB1, HEMK1, ALDH1A1, PCBD1, COL1A2, SULF1, ZBTB40, RNF149, TTN, NFS1, RIMKLB, JAKMIP2, ANAPC1, SPARC, WDR7, PPP1R14A, ARHGAP11B, TENM3, DNAH5, TMT1B, GRHPR, GUCY1A1, PTK2B, AASS, COL19A1, KIF20B, NDUFAF2, ATAD3C

Column: JCMM-27-3157-s003.docx-23-LINC00907
Caption: between sepsis and non‐sepsis patients, however, are shared among three or more tissues (Table **S2**)  Table S2  Click here for additional data file
Genes (28): PROSER1, SLC1A2, MYCT1, ETFBKMT, WBP1, ZNF613, ZNF33B, NME4, TCIRG1, DLG2, ZFHX4, IL18R1, FADS6, CLN3, FOXC2, MT-ND3, KCNJ16, LIX1, DMGDH, BCL2L11, FBXW10B, CSNK1G2, COL6A1, MALL, CENPF, RNF141, CCDC80, DCDC1

Column: JCMM-27-3157-s003.docx-24-CLSTN3
Caption: between sepsis and non‐sepsis patients, however, are shared among three or more tissues (Table **S2**)  Table S2  Click here for additional data file
Genes (38): TPRG1, CSMD2, DGKI, CNN1, ST8SIA5, ZDHHC13, PAPPA2, ITGA7, CC2D1B, COX18, TRPC3, SGCB, KCTD16, CCDC85A, CCDC150, ZFP64, SYCP2, HLF, BANK1, RDH13, NWD1, LUZP2, RGL3, DPP6, EFR3B, ECD, CIMIP5, SGSH, GREB1, WDPCP, MOB3A, TNFAIP8, ITGA6, GDA, CDH13, XKR6, COMMD10, FLVCR1

Column: JCMM-27-3157-s003.docx-28-ADCY1
Caption: between sepsis and non‐sepsis patients, however, are shared among three or more tissues (Table **S2**)  Table S2  Click here for additional data file
Genes (31): NR4A1, TNNT2, CLEC3B, TOGARAM2, CFAP263, MYH7, DNAAF1, AHSA1, PELI1, TMTC2, CCDC163, GOLGA6D, NTNG2, PIM2, FANCC, HBA2, CHRFAM7A, SLC24A4, GOLGA8F, GREB1L, SGIP1, LBH, UTP15, ZNF91, RTKN2, GSTZ1, RBFOX1, SDR42E1, NEBL, PIK3C2B, GALC

Column: JCMM-27-3157-s003.docx-30-AL591379_1
Caption: between sepsis and non‐sepsis patients, however, are shared among three or more tissues (Table **S2**)  Table S2  Click here for additional data file
Genes (26): KDM8, ZNF311, GABRB3, ASIC2, LRRC34, AQP1, CACNA2D3, EFNA5, LIPA, PPARGC1A, PLB1, ETV5, LMO2, UTS2, OR4D9, SLC6A1, MYL2, PLCXD3, LAMA1, ENTR1, CDK5R1, LIPC, HBA1, C2CD3, ANKRD1, GPR85

Column: JCMM-27-3157-s003.docx-32-gene_ID
Caption: between sepsis and non‐sepsis patients, however, are shared among three or more tissues (Table **S2**)  Table S2  Click here for additional data file
Genes (29): EID3, ERI1, F2RL3, SLC39A14, FLYWCH2, S100A9, GREB1L, HAP1, HAS2, HPR, ADA, S100A8, IL33R, LEAP2, HP, MYL2, MYH7, TNFRSF11A, SNX16, DEFA3, ELK1, SERPINA3, CDKN2A, MFSD2A, PKHD1L1, HARBI1, BLOC1S3, GFM2, ZNF613

Column: JCMM-27-3157-s003.docx-34-SERPINE1
Caption: between sepsis and non‐sepsis patients, however, are shared among three or more tissues (Table **S2**)  Table S2  Click here for additional data file
Genes (28): ABCC3, SLC35F6, SLC16A1, AP5B1, HSPA5, FJX1, PIWIL1, RUNX1, AGT, FAM177B, MFAP3, FAM20A, ZUP1, SERPINE2, LST1, QSOX2, NEK10, ZNF622, DEFA1, FGFR1, DEFA1B, PLIN2, HILPDA, TRIM58, UBAP1, ZFAND2A, BCL6, TIGD5

Column: JCMM-27-3157-s003.docx-35-HMGB2
Caption: between sepsis and non‐sepsis patients, however, are shared among three or more tissues (Table **S2**)  Table S2  Click here for additional data file
Genes (32): HSP90AA1, HIF1A, SEC24D, ABLIM3, C4A, CTSA, TNNT2, TNC, LDB1, SLC1A1, PTPN1, AZGP1, TTC39A, POLR1C, MLKL, PLTP, GBP2, HSP90B1, NPIPA3, IL17RB, GBP3, CFB, VCAM1, NTNG2, ADAMTS1, AKAP12, FAM241A, SLC9B1, H1-4, C4B, CALU, GCLM

Column: JCMM-27-3157-s003.docx-36-AKR1C1
Caption: between sepsis and non‐sepsis patients, however, are shared among three or more tissues (Table **S2**)  Table S2  Click here for additional data file
Genes (36): FPR1, FLVCR1, TNFAIP2, SORL1, CALM3, KCTD12, ZBTB16, LMOD1, MT1M, MUC1, RPS23, SERPING1, CYP4F3, CYP1B1, CLMP, NFIL3, ALDH4A1, SULF2, FBP1, GTF3C5, MFHAS1, CD81, A2M, C14orf132, CYP3A5, TGIF2-RAB5IF, SLC16A7, RIDA, PTPRC, MXRA5, CFI, SCIMP, TTLL7, SELENOS, PIPOX, IL10RB

Column: JCMM-27-3157-s003.docx-37-RPL26P27
Caption: between sepsis and non‐sepsis patients, however, are shared among three or more tissues (Table **S2**)  Table S2  Click here for additional data file
Genes (43): MT1E, ESR1, GPD1, APBB1IP, ABHD3, JAML, NDUFAB1, TMEM176A, SLC7A8, RYR2, BHLHE40, ATXN7L1, UNC5B, CREB3L1, FGFR3, MRPS16, MSRA, PPARGC1A, BCAT2, NDRG2, COA3, SRSF5, COL15A1, PER1, HLA-DPB1, PROM1, MYH11, CAPN3, TSTD1, FUS, NPR3, PXMP4, ESPN, S100A6, FOXC1, TOMM7, ADAM28, MAP2, TMEM52B, CCND2, MNDA, RGS5, ABHD14A-ACY1

Column: JCMM-27-3157-s003.docx-38-HES1
Caption: between sepsis and non‐sepsis patients, however, are shared among three or more tissues (Table **S2**)  Table S2  Click here for additional data file
Genes (41): COL6A1, TREH, C7, ALDOB, ATF3, SUSD2, MS4A7, PER3, NDUFS3, TIMP3, MAL2, CKB, IGFBP7, GATM, BTG2, ASS1, RAP1GAP, COL1A2, SPOCK2, AGMAT, SFRP1, CELF4, DNPH1, CDH11, SNAP25, CXCL12, SLC4A1, AIF1, GK, SLC20A1, EHHADH, TMT1A, PLCXD3, IFITM1, ENGASE, COL3A1, GPAT3, FBLN5, SSPN, ITGA7, CPE

Column: JCMM-27-3157-s003.docx-39-HBB
Caption: between sepsis and non‐sepsis patients, however, are shared among three or more tissues (Table **S2**)  Table S2  Click here for additional data file
Genes (36): LTB, PTN, ADH1B, MRC2, TMTC2, EGR1, ABCA8, SYT1, CADM2, SCG3, FBLN1, THY1, NRXN1, FLNA, NDN, EGF, MAL, CEP170B, DRICH1, LTBP1, MOXD1, GPR183, NCOR2, PAQR5, WNK4, HSPB6, DCN, SPON2, CXCR4, COL14A1, MXRA8, CAMK2A, ECRG4, NR4A1, HLA-DPA1, DCXR

Column: JCMM-27-3157-s003.docx-42-CABP4
Caption: between sepsis and non‐sepsis patients, however, are shared among three or more tissues (Table **S2**)  Table S2  Click here for additional data file
Genes (29): PKHD1L1, TMEM143, FOLR2, LYL1, IL1B, ATP10B, ZNF257, SIGLEC14, ATRNL1, HCN1, GALNT15, MAPKAPK3, LAPTM5, ZBTB6, OLAH, PFAS, VNN2, LY6G5B, IL17RA, OR8D4, CFP, PIM1, MILR1, PPIF, GRM1, SLC25A40, ARL11, TTYH1, ANK1

Column: JCMM-27-3157-s003.docx-43-SLITRK4
Caption: between sepsis and non‐sepsis patients, however, are shared among three or more tissues (Table **S2**)  Table S2  Click here for additional data file
Genes (26): TSHR, LCMT2, LILRA5, TLR1, CD163L1, NUDT18, KLHL33, CACNA1E, PXYLP1, AP5B1, ALOX5AP, LAMA1, MLANA, SLC1A3, AOAH, SLC47A1, RIPOR3, ADA, PRELID3A, PTK2B, MEI1, ASIC2, IFI35, SLC2A6, AMDHD2, SLCO4A1

Column: JCMM-27-3157-s003.docx-44-AC093835_1
Caption: between sepsis and non‐sepsis patients, however, are shared among three or more tissues (Table **S2**)  Table S2  Click here for additional data file
Genes (27): PTAFR, RAB19, SLC11A1, KCNH5, SLC22A9, SIM2, POU2F2, ZFYVE26, FDX2, ANO2, SDHD, CCR4, MBOAT7, ADCY1, ANKRD13B, MARCHF3, HRH2, HELB, ZBTB16, PLAGL2, TRPM2, BIRC5, SLC38A7, NOSIP, PTH1R, MPP1, TMEM132A

Column: JCMM-27-3157-s003.docx-45-PCBP3
Caption: between sepsis and non‐sepsis patients, however, are shared among three or more tissues (Table **S2**)  Table S2  Click here for additional data file
Genes (26): SLC15A3, GAB3, NCF1, NLRC4, ABTB1, MTERF1, PNPLA3, RGS16, ZNF563, SH3BP2, RIPOR2, NOCT, SULT1B1, ZFP64, FABP3, SNRNP40, NANOG, LFNG, TMEM39B, CLCN7, ZNF578, DYSF, GALNT10, DISP1, NEUROD2, SLA

Column: JCMM-27-3157-s003.docx-46-AC078962_2
Caption: between sepsis and non‐sepsis patients, however, are shared among three or more tissues (Table **S2**)  Table S2  Click here for additional data file
Genes (30): BIN2, GSTZ1, STAT5A, ANKRD30BL, DUSP19, CYBA, SH3PXD2B, IGSF6, RHBDF2, RBL1, TFEC, ZNF583, SH3BGRL3, C10orf143, GMFG, GRHPR, FCGR2A, UPB1, FKBP5, RNF112, LIPA, TIGD5, OR1L8, HPR, POLM, ANPEP, UBXN11, AFMID, HJURP, KY

Column: JCMM-27-3157-s003.docx-47-PCOLCE2
Caption: between sepsis and non‐sepsis patients, however, are shared among three or more tissues (Table **S2**)  Table S2  Click here for additional data file
Genes (32): GARIN1A, BEAN1, KCNH6, OR10A3, ZNF311, OR1I1, TNFRSF13C, ST18, RNF157, TNFSF14, ZNF180, C1orf174, PCSK2, TCIRG1, FBXO48, SLC36A1, MCOLN3, TYROBP, LAIR1, P2RX4, TFCP2L1, ABCC8, PLIN2, TYRO3, SLC4A1, FAAP24, STOML1, PPP1R14D, CKLF, IGFBPL1, MCOLN1, PTPRB

Column: JCMM-27-3157-s003.docx-50-MIR194-2HG
Caption: between sepsis and non‐sepsis patients, however, are shared among three or more tissues (Table **S2**)  Table S2  Click here for additional data file
Genes (31): CLSTN3, HAVCR2, TBC1D17, COL9A1, KREMEN1, GPX1, IBA57, SUSD6, CSRP3, MOB3A, SHISAL2A, PGLS, TIGAR, KICS2, BAK1, YPEL1, ARSB, TEAD3, TMEM150B, AMER2, CTSD, CFAP68, SGSH, JAK3, NUGGC, GTF3C5, GNPTG, GFOD1, CSK, SNX22, RNF125

Column: JCMM-27-3157-s003.docx-51-AL356273_6
Caption: between sepsis and non‐sepsis patients, however, are shared among three or more tissues (Table **S2**)  Table S2  Click here for additional data file
Genes (33): STEEP1, HIF3A, U2AF1L4, RASL10B, PSTK, BHMT2, TNFRSF6B, TMC6, ARID3A, CCR1, PGD, TMEM266, MGAT1, ALPL, NR1H3, DGAT2, KCNJ15, XYLT2, LIN52, ITGB2, MTMR9, BCL6, SLC15A1, ETFBKMT, WAS, PRR11, ABCG8, IFITM1, ZNF844, CD58, CD68, RHD, ITGAL

Column: JCMM-27-3157-s003.docx-52-ISY1
Caption: between sepsis and non‐sepsis patients, however, are shared among three or more tissues (Table **S2**)  Table S2  Click here for additional data file
Genes (36): PTPRJ, ARID3B, MGAT4C, UTP6, GGT5, S100A9, NCKAP1L, GCA, LILRB3, LAT2, DEFA3, RENBP, HMBS, NSUN4, MTBP, SIGLEC10, FLT3LG, SPNS1, ADAT1, CLEC18C, PTPDC1, TTC9C, RND1, KCNMA1, ZNF600, CORO1A, CYB561A3, RFTN2, VWF, SEC31B, RSAD2, LGALS9, MRPL30, ZNF366, PARVB, SERPINA3
